Paper: PMC3097507
Source: Rummagene, which extracts columns of genes from supplementary tables. Genes are given as human symbols even where the study used another organism, and not in the table's order.

Column: scipharm_2011_79_197.nxml--Formula
Caption: **Table 2**  Mean inhibition zone diameters of the prepared patches obtained on colonies of the microorganisms under studyCandida albicansStd. tetracycline discF1F2F3F4F5F6F7F8F9F10F11F12F13F14F15F16F17F18F19
Genes (11): F2 MAMLD1 F7 F8 F12 ATP5PF F3 F10 F5 F9 F11
